Paper: PMC8130309
Gene lists read by software from the paper's tables and supplementary files (Rummagene). Names were converted to human gene symbols, whatever the organism studied; row order is not kept.

Column: 40364_2021_Article_293.nxml--Type
Caption: biological functions and molecular mechanisms of m6A regulators during normal hematopoiesis and leukemogenesis (Table **1**)  The roles of m6A regulators in normal hematopoiesis and leukemogenesisLeukemogenesisMETTL3METTL14WTAPFTOALKBH5YTHDF2IGF2BP1Normal hematopoiesis
Genes (7): WTAP, METTL14, METTL3, IGF2BP1, FTO, YTHDF2, ALKBH5
